Paper: PMC12183603
Gene lists read by software from the paper's tables and supplementary files (Rummagene). Names were converted to human gene symbols, whatever the organism studied; row order is not kept.

Column: RMB2-24-e12664.nxml-TABLE_3-Gene
Genes (26): ANXA1 C1orf159 CCDC68 CD14 CD300A COL7A1 CYTH4 EPHA2 FCGR3A FCGR3B GNPDA1 IL6R ITGAX KCNMA1 LGALS3 MAP7D2 OBSCN OTOF PADI2 PTK2B RAP1GAP RBM47 SCARB1 SLIT3 SORBS1 VWF

Column: RMB2-24-e12664-s013.xlsx-Sheet_1-Table_S8_DEGs_in_human_group
Genes (900): A2M A4GALT AAK1 AATF ABCA6 ABCB1 ABRAXAS1 ACE2 ACHE ACOXL ACTA1 ADAMTS3 ADAP2 ADGRB1 ADGRD1 ADGRE5 ADGRG3 ADGRL1 ADM5 ADPRHL1 ADRA2C AFAP1L1 AFF3 AGA AGAP3 AGPAT1 AIRE AJM1 AK1 AKAP5 AKAP8L ALAS2 AMD1 ANGPTL4 ANKRD18B ANKRD22 ANKRD28 ANKRD44 ANKS3 ANLN ANPEP ANXA1 APBB1IP APLN APOBEC3A APOBR AQP9 ARFGAP1 ARFGEF3 ARHGAP25 ARHGAP30 ARHGAP9 ARHGDIB ARID3A ARMC12 ARMC5 ARRB2 ARRDC2 ARRDC3 ARTN ASGR1 ASIC3 ASPM ATF3 ATG9B ATOH8 ATP10D ATP13A3 ATP2A1 ATP2A3 ATP5MC3 AVPI1 B4GALNT3 BAIAP3 BARX1 BAZ2B BBS12 BCL2A1 BCO2 BEND5 BGN BHLHE40 BIN1 BLTP3A BMP2 BMP3 BORCS6 BRD3 BRD4 BRD9 BRI3BP BRICD5 BRSK2 BTG2 BTN3A2 C16orf54 C19orf18 C1orf115 C1orf159 C1orf35 C20orf204 C2orf72 C3orf62 C5AR1 C5AR2 C6 CA11 CA13 CA4 CACNA1A CACNA1H CACNA1I CALB2 CALCRL CALM2 CAMK1D CAMK2B CAMK2N1 CAMK2N2 CAP2 CAPS CARD16 CASP1 CASS4 CAST CAVIN3 CAVIN4 CBLN1 CCDC141 CCDC142 CCDC144A CCDC183 CCDC34 CCDC68 CCDC69 CCN4 CCNB1 CCND1 CCR1 CD14 CD1D CD300A CD37 CD4 CD53 CD9 CD93 CD99 CDC42BPG CDHR1 CDK1 CDK11A CEACAM1 CEACAM19 CEL CEMIP2 CFAP96 CFH CFP CHAF1A CHD6 CHODL CHORDC1 CHST15 CHTF18 CIITA CIMAP1C CIMIP2C CITED1 CKS2 CLDN3 CLEC18B CLEC4E CLEC7A CMTM2 CNNM1 CNTN3 COL12A1 COL13A1 COL21A1 COL27A1 COL6A2 COL7A1 CORO1A COX19 CPAMD8 CPNE7 CPVL CR1 CRABP2 CREB5 CRLF1 CRYGS CRYZ CSF1R CSF2RB CSF3R CSPP1 CST7 CTBS CTRB2 CTRC CTSH CTSS CWF19L2 CXCL2 CXCL8 CXCR1 CXCR2 CYP20A1 CYP2C8 CYP2D7 CYP2E1 CYP2W1 CYP3A4 CYP3A5 CYTH4 CYTIP DAB2 DACT2 DDAH2 DDX11 DDX24 DDX55 DENND1B DENND6B DHCR7 DHRS13 DHRS9 DHX16 DNAJA3 DNAJB2 DNAJB4 DNER DNLZ DOCK2 DPYD DPYSL4 DRC12 DUOX2 DUSP2 DUSP6 DYNC2I1 EBF4 EBP EBPL EDNRB EEF1A2 EEF1D EFR3B EGLN3 EIF5B ELAVL3 ELL ELMO3 EMID1 EMILIN1 EMP1 ENG ENO2 ENO3 ENPP2 ENTREP2 EPB41L1 EPB41L3 EPHA2 EPOR EPS8 EPYC ETS1 ETS2 EVI2A EVI2B EXOC3L2 EXT1 FAAH FAAP24 FAM131C FAM133A FAM163B FAM167B FAM171B FAM193B FAM194C FAM20C FAM229A FAM237B FAS FBXO30 FBXO32 FBXW10B FCER1G FCGR2A FCGR3A FCGR3B FFAR2 FGD3 FGD4 FGF10 FGF11 FGFR4 FGL2 FGR FICD FILIP1L FITM1 FLRT3 FLVCR1 FNDC10 FOSL1 FOXD1 FPR1 FPR2 FTCD FZD6 GALNT15 GALNT16 GALNT9 GAP43 GCNT1 GJC2 GLI1 GLI4 GLT1D1 GMNN GNG4 GNPDA1 GPATCH4 GPER1 GPR34 GPR35 GPRIN2 GPX3 GRIN2D GRK5 GTF2H2C_2 GTF2H4 GTF2IRD2 GYPC HAL HBA1 HBA2 HBB HBEGF HBM HCAR2 HCAR3 HCK HCLS1 HEATR1 HES4 HES6 HEXD HGFAC HID1 HK3 HLA-DPA1 HLA-DQB1 HLA-DRA HMGXB4 HMOX2 HOOK3 HOXC9 HOXD9 HPS3 HPSE HR HSF4 HSH2D HSPA6 HSPB3 ICAM1 IFI30 IFIT2 IFT54 IGF2 IGK IKZF1 IL10RA IL12RB2 IL18BP IL1RN IL2RB IL2RG IL4R IL6R INPP5D IQCN IRF1 ITGA4 ITGAL ITGAM ITGAX ITGB2 ITIH4 JAG2 JAML JMJD1C JSRP1 KAT6B KCNJ15 KCNK3 KCNK6 KCNK7 KCNMA1 KCNN1 KCNT1 KCNT2 KDM5A KIAA1217 KIF21B KIF3B KLF10 KLF2 KLF5 KLK1 KNL1 KRTCAP3 KTN1 LAG3 LAPTM5 LAT LBH LCAT LCN12 LCP1 LCP2 LDLR LEFTY2 LENG8 LGALS3 LGALS4 LHX4 LIFR LILRB2 LIMA1 LIME1 LIMK2 LIMS2 LIPE LMNB1 LOC102724594 LOC102725035 LOC107987462 LOC400499 LOX LPIN1 LRAT LRG1 LRRC10B LRRC25 LRRC38 LRRC40 LRRC71 LRRC75B LRRC8C LRRK2 LSP1 LUC7L LUC7L3 LUM LY6E LYG1 LYL1 LYN LYST LYZ MAFB MAMDC4 MAMLD1 MANEA MAP1LC3A MAP7D2 MAPK4 MAPRE2 MARCHF7 MC1R MEDAG MEFV MEIS3 MERTK MGAT3 MGAT5 MIB2 MIDEAS MLXIPL MMP17 MMP2 MMP25 MMP9 MNDA MPHOSPH8 MPP2 MRC1 MRO MRPS18C MRPS22 MS4A15 MSR1 MST1 MT-CO1 MT-CYB MT-ND4L MT1F MT3 MVD MVK MYH3 MYL9 MYO15A MYO1F MYOF MYSM1 MZF1 N4BP3 NBPF12 NBPF14 NBPF19 NBPF20 NBPF26 NBPF3 NCF1 NCF2 NCOR1 NECAB2 NEK2 NEK7 NEMF NFAM1 NFAT5 NFATC2 NFATC4 NFE2 NGEF NIN NKAIN1 NLRP1 NOD2 NOVA1 NPDC1 NPIPA2 NPIPB13 NPIPB15 NPIPB6 NPY1R NPY2R NPY5R NRGN NT5DC1 NTN5 NTRK2 NUDCD1 NUP160 OAS2 OAT OBSCN OBSL1 ODAD3 OSBPL6 OSGIN1 OSM OTOF OTUD1 OXER1 P3H3 PABPC4 PADI2 PALM PAMR1 PARD3B PARVG PAXX PCDH17 PCSK1N PCSK4 PCSK9 PCYT1B PCYT2 PDE10A PDXK PDZD4 PEAK3 PECAM1 PELP1 PFDN4 PFKFB4 PGAP4 PGPEP1 PHACTR4 PHF14 PHF20 PHF24 PHF6 PHOSPHO1 PI3 PID1 PIK3AP1 PIK3R5 PIPOX PLAAT1 PLAT PLB1 PLCB2 PLCG2 PLEK PLK3 PLK5 PLXND1 PMAIP1 PNCK PNISR PNMA8B PNMT PNPLA3 POLR3GL PPAN PPARGC1B PPFIA3 PPIP5K2 PPM1K PPM1N PPP1R12A PPP1R16A PPP1R27 PPP2R3B PRDM15 PREX1 PRICKLE2 PRKAR1B PRND PRPF38B PRR15 PRR22 PRR7 PRRC2C PRRX2 PRSS23 PRSS53 PRXL2B PSMA3 PSMB8 PSTPIP1 PTAFR PTCHD1 PTGDS PTK2B PTPRC PTPRD PTPRN PVRIG PWWP3B QRICH2 RAB13 RAB33A RABL6 RAC2 RALGPS2 RANGRF RAP1GAP RAPGEF4 RASA4 RASAL1 RASGEF1B RASGRP4 RASSF5 RBM41 RBM47 RBMX2 RCSD1 RDX REEP2 RGL3 RGN RGS11 RGS4 RGS5 RHBDF1 RHBDL1 RIPOR2 RLIG1 RNASE2 RNF145 RNF208 ROR1 RP9 RPH3AL RPS6KA2 RRN3 RSKR RTF1 RTN4RL1 RUBCNL RUNX1 RUNX3 S100A4 S100A8 S100A9 SAMSN1 SAP25 SASH3 SAXO4 SCARB1 SCN3A SCNN1D SCX SEC14L4 SECTM1 SELENOO SELENOP SELL SEMA3B SEMA3F SERPINB2 SGK1 SH2B2 SH2D2A SH2D3C SH3BP5 SH3KBP1 SHISA3 SIGLEC1 SIRAL2 SIRPB1 SLA SLC11A1 SLC22A31 SLC24A1 SLC25A18 SLC25A34 SLC26A6 SLC2A6 SLC37A2 SLC38A2 SLC38A8 SLC4A1 SLC5A2 SLC6A8 SLC7A5 SLC8A1 SLC9A7 SLFN5 SLIT3 SMAP1 SMARCA4 SMIM24 SMIM38 SMOC2 SMOX SNAP25 SOBP SOCS3 SORBS1 SORL1 SPAG5 SPARCL1 SPATC1L SPI1 SPON2 SPRR2G SPRY2 SPTA1 SPTBN4 SQOR SRRM1 SRSF11 SSC5D ST6GAL1 ST6GALNAC5 ST8SIA1 STAC2 STARD10 STAT1 STC1 STC2 STEAP1 STEAP4 STRA6 STXBP4 SULT4A1 SVOPL SYK SYNDIG1 SYNE3 SYNE4 SYT7 SYTL3 TAFA5 TAGAP TBC1D10C TBC1D23 TBXAS1 TCEAL5 TCF15 TCOF1 TDRD10 TDRD12 TEKT5 TENM4 TF TFPT TFR2 TG TGFBR2 TGFBR3L TGM2 THBD TIPARP TLCD3A TLR1 TLR2 TLR4 TMC6 TMC8 TMEM145 TMEM154 TMEM233 TMEM265 TMEM86B TMEM94 TMEM97 TNFAIP2 TNFAIP6 TNFRSF10C TNFRSF14 TNFRSF18 TNFRSF1B TNFRSF25 TNNT1 TNRC6C TOP6BL TP53INP2 TPBGL TPM2 TPPP TPSG1 TRABD2A TREM1 TRIB1 TRIB3 TRIM22 TRIM58 TRIM74 TRNP1 TRPC4 TRPS1 TSHZ2 TSPOAP1 TSPYL2 TUBA4A TUBB1 TXNIP TXNRD1 TYROBP UAP1L1 UBE2QL1 UBR7 UBXN10 UBXN4 UCN ULBP1 UPF3A UPF3B USP42 USP8 VAMP7 VASH1 VAV1 VGF VNN2 VPS37D VSIR VWA1 VWF WAS WASHC1 WDFY4 WDR35 WDR97 WEE1 WFIKKN1 WNT3A XIRP1 YJEFN3 YOD1 YWHAE ZBTB46 ZC3H13 ZDHHC19 ZFPM1 ZGLP1 ZKSCAN1 ZNF185 ZNF280C ZNF395 ZNF667 ZNF688 ZNF814 ZRSR2 ZSCAN1 ZSWIM9
